Paper: PMC12872443
Gene lists read by software from the paper's tables and supplementary files (Rummagene). Names were converted to human gene symbols, whatever the organism studied; row order is not kept.

Column: 41586_2025_9929_MOESM10_ESM.xlsx-CyTOF_Panel_1-Antigen
Genes (22): CCR2, CD14, CD19, CD1C, CD24, CD27, CD274, CD38, CD4, CD40, CD68, CD69, CD86, CD8A, CLEC4C, CR2, CXCR3, IL3RA, SDC1, TBX21, TFRC, THBD

Column: 41586_2025_9929_MOESM10_ESM.xlsx-CyTOF_Panel_2-Antigen
Genes (20): CCR7, CD14, CD19, CD27, CD28, CD38, CD4, CD69, CD8A, CX3CR1, CXCR3, ENTPD1, EOMES, FAS, HNF1A, ICOS, IL7R, ITGAE, TBX21, TIGIT

Column: 41586_2025_9929_MOESM10_ESM.xlsx-ICS_panel-Ag
Genes (15): CD27, CD4, CD8A, CX3CR1, CXCR3, CXCR5, ENTPD1, FAS, HNF1A, IL2, IL7R, ITGAE, LAMP1, TIGIT, TOX
